Paper: PMC5470989 (part 8 of 11)
Gene lists read by software from the paper's tables and supplementary files (Rummagene). Names were converted to human gene symbols, whatever the organism studied; row order is not kept.

Column: oncotarget-08-34534-s002.xlsx-PRAD-Symbol
Caption: 18 cancer types each of which contains at least five normal samples (Table 1). **Supplementary Tables 1**
Genes (1581): REX1BD, SLC25A6, FAM81B, VASN, DNASE2B, CDHR4, GPR37, CENPU, GUCY2D, H3C6, DUS1L, POLB, LINGO3, ACY1, DAPK1, CBX2, TMEM120B, GLYCTK, GDF1, HGH1, RPL18A, FAM174C, CCNA2, TMEM160, TMEM63C, TMEM125, SLC26A5, KLK3, TBC1D3C, PAFAH1B3, IPO4, TREM2, TYRP1, CKMT1A, EBF2, SLC27A5, TXLNB, CLGN, BAIAP2, PRAME, ECE2, RPP40, ANGPTL3, ZDHHC9, PPAN, CENPM, SHC2, SAXO5, UQCC6, ARMC3, TRAM2, SERGEF, SMPD3, C19orf18, KLK4, NKX2-3, POLD4, KCNS3, H2AC25, ADRB2, CLEC18C, CDK5R1, CPLX1, SFXN4, ELOVL7, RAB19, SLC24A5, STPG3, WDR97, SEC16A, RUVBL1, NFE2L3, DSC2, MND1, TNFSF12-TNFSF13, ADAMTS13, ROPN1B, SV2C, H3C4, CDCA2, CACNA1D, TROAP, ZDHHC23, ZGLP1, MCOLN2, ULBP2, CRYM, LRRC36, CCL11, SIGLEC1, ATP6V0E2, TSPAN10, TSPAN13, SLC6A11, RAP1GAP, RBIS, ZNF385B, ASPN, H2AC15, GRB14, KCNN2, MICALL2, TNN, EIF4EBP1, DNPH1, C2CD4D, CSPG5, OR51E2, BDH1, PPFIA3, NUF2, PRG4, NLE1, ARVCF, VPS37C, GFUS, PPIAL4G, EIF4EBP3, TONSL, PCDHB8, ZBTB42, NUTM2F, MAPK8IP2, KRT72, H4C16, NETO1, CEP55, MYO6, PLA2G7, WDR62, LRRIQ1, SHOX2, IDUA, RPL21, MTHFD2, MXD3, PABPC1L, ECI2, ARMC12, POLN, TERT, TLCD3B, H2BC15, CCDC154, TGM3, PWWP2B, SLC43A1, OIP5, TRPM2, ADAMDEC1, OGT, COL26A1, DNAH2, PDCD2L, PROC, MLST8, PCDHA2, NHERF2, TLCD1, KLK15, PHETA1, TM4SF19, SH2B2, CDKN3, CATSPERQ, SRM, TCEA3, TESMIN, KCNH8, PPIB, TARBP1, ANKRD13B, STX19, CIT, ADM2, FOXM1, AKR7L, CELSR3, AGAP2, OLFM2, KCNG3, H2AC7, STRADB, CENPE, GALNT3, LRRC7, CLDN7, ENTREP2, FGFBP3, TRIM68, BAIAP2L2, LHX6, FFAR2, PKMYT1, SLC25A41, MTHFD1L, OR51T1, ARFIP2, SDK1, DCAF4L1, ADRB1, PCDHGB2, ERG, UNC80, TTYH3, MRPL17, ARX, PLEKHS1, NPFF, HEY2, ARMH1, ASF1B, UCN, TFPT, ACP4, CBX8, DPYSL4, AURKB, RPGRIP1, HOMER2, TM7SF2, ALKBH2, RPLP0, H2BC11, SCARB1, HSD17B3, UAP1, EPHA6, FAM111B, PCED1A, CCNL2, UGT1A1, ORC6, CATSPERZ, CREB3L1, OR51E1, ADGRV1, RRM2, HK2, PANX2, DDX39A, TDRD6, EME2, PROZ, MADCAM1, GABRD, ARFGEF3, IL11, MAZ, PPP1R9A, NSMCE1, ZNF350, FOXRED2, NETO2, RABEP2, CCNE2, PAICS, SEL1L3, SLC34A3, REPS2, ATP7B, PCDHB2, ELAPOR1, IL1RAPL1, RASSF7, CYP27B1, NPIPB3, MAK, TIGD3, CKAP2L, RNF208, SLC12A8, IFI6, OLIG3, GCNA, RNFT2, FOXS1, SPEF1, LPCAT1, TACC3, METTL26, BOLA2, SLC25A22, CD163L1, SRARP, GGTLC2, CCDC150, EPHB3, TRABD, RUMY4, LRRC45, MAPK12, SLCO1A2, RIPK2, SLC23A3, CATIP, PPM1E, DPF1, SMPDL3B, CD320, ANKRD34B, TMTC4, TRIM58, H1-2, PABPC1L2B, SLC25A33, HMG20B, C2orf72, CHI3L1, BAIAP2L1, SEPTIN4, ZNF74, RHPN2, YBEY, SLC6A20, IGSF8, ASPHD1, TBC1D4, PDE9A, TBX1, EPHA10, ZNF593, P2RX5, PERM1, GARIN1A, NEDD4L, HSF4, GREB1, OLR1, DOP1B, SMCO4, HK3, RGS11, PLK1, LYG1, RPS26, ZNF467, FGFRL1, CACFD1, GSC, NCLN, HS3ST4, PRDX4, BCL2L12, CAMK2B, ACSS1, SLC25A45, TRIP13, RPRML, GRIN3B, AMDHD2, TRIB3, CNIH2, ZSCAN2, CFAP90, TTC29, FOXL2, SPC24, HENMT1, LAMP5, KLK14, SLC18A3, ZNF697, HBQ1, STRC, MANEAL, PNLIP, CATSPERB, SYT17, ADRA2A, SEC31B, BMPR1B, ANTKMT, H4C11, P4HB, HEBP2, SLC35D4, TMSB15A, INHA, SAAL1, PCSK6, IZUMO4, KRT2, GNMT, OTUB2, GPR19, MRPL12, C2orf15, SNAPC4, COL10A1, MELK, SP5, TK1, ACLY, MMP11, ST14, SLC13A3, NCAPG, CFAP65, H2AC20, CCDC78, NHLH1, SIX1, ITGBL1, MAD2L2, SYNGR2, DCSTAMP, MSX1, FGL1, SGO1, ZNF695, FOXL2NB, CDC25A, ERICH6, PTGIR, DCST2, ELFN2, WNT10B, UFSP1, LOX, PCLAF, PCDHB16, LMNB1, LRRN1, CCDC83, PILRB, TEKT4, SNORC, PABPC1L2A, SLC25A39, CTU1, ZNF511, CXCL11, LYPD1, IFI30, SS18L2, SLIRP, RALGAPA2, FMO5, KIF14, SLC44A4, SCRIB, IGFBP2, KLK12, POC1A, UBE2S, PRC1, D2HGDH, B3GNT6, CYTH3, CIMAP1D, CCNB2, MTFR2, CPT1B, BUB1, OR2T8, TSPAN1, ARID3A, RPUSD1, DLX2, ATP6V1G1, GMDS, PKIB, BUB1B, CFAP73, TOP2A, MMP26, RRS1, TBC1D3H, KIF4A, PDIA5, CREB3L4, KLHL17, RPL12, KLF16, H3C10, ANLN, PCDHGA1, ACRBP, ZNF524, RAB26, AGAP6, MMP9, DYTN, SOX4, MIOX, CHDH, CBS, TUBB4A, NAALADL2, GCNT1, ZSCAN16, STEAP1, OTP, LIN7A, CNTD1, KAT2A, H4C8, SLC4A4, RCC2, ERGIC1, RSKR, NR2E1, PTRHD1, CFAP157, CYP21A2, ATOH1, NUDT19, SPDYA, ASIC3, SLC22A10, ANKRD24, FSCN2, ARHGEF26, GDF15, NLRP8, SOX8, MYB, AGMAT, PIDD1, NME2, ULK3, CTAGE9, PLIN1, FAAH, RPL28, NPPA, PPEF1, DECR2, HNF1A, TXN, POPDC3, CYB561A3, MYADML2, BYSL, TMEM132A, GLDC, SERINC4, HOMER3, LMX1B, DNAAF3, MARVELD3, SLC25A37, CCDC57, FHIT, NME1, TMEM59L, EIF2AK1, KRT75, BIRC5, FAM222A, TBC1D3G, KIF15, TENM1, PATL2, PCGF3, GOLGA6L9, GPSM1, TTC38, PTTG1, CHN2, BCL2L14, TWIST1, SPAG5, KMT5C, ZIC3, CDK5RAP3, ATP10A, MYL5, F2RL2, SPP1, AGR3, KLB, ZMYND10, TSACC, SMC1B, SLC22A23, PLAC8L1, SAMD5, RPS21, UCK2, KRTAP5-1, DNAH1, ACSM1, AQP11, SAC3D1, LRATD1, FBP1, EPB41L4B, NLRP13, GRIN1, SLC27A4, SLC17A4, TMEM184A, MACIR, ANKRD22, BICDL2, CHTF18, ELL3, H2BC17, LMNTD2, H3C12, NECAB3, TNK2, MYO1H, CCL18, MSI1, PCDHB9, NPM3, SYNE4, GLYATL1, HS3ST2, SLC75A1, ALDH1A3, RPL38, LETM1, MCMDC2, PAQR6, RPL37, IL2RA, OAS2, LEF1, TMSB10, RGL2, MESP1, TMC5, CENPO, H2BC18, DNASE1, EXO1, FGF17, GADD45G, SPINK8, C21orf58, LCLAT1, CFAP276, SCART1, SKA1, H4C4, DIPK1B, IMPDH2, APOF, MOV10L1, SDS, TMEM86A, ABHD17C, LY6G5C, NANS, SIX4, CEP83, SYCE1L, CFAP96, MBOAT2, KIF18B, EIF3B, CDT1, CIMIP2A, TMEM266, PEX10, TDRD1, PDCD5, LRRC56, INSL5, SFRP4, CERS1, RAB3IP, TFF3, SYT7, RRP9, SCNN1D, LRFN1, CXCL14, BMP6, GRAMD1A, UBD, ZIC5, PNKP, SLC9A3, SEC61G, TPRN, TPD52, ATG9B, ABCC4, GPR160, CPLX3, LRRC8B, TMEM151A, VAX1, DBF4, CYP2D7, BNIP5, SLC22A11, FEV, DND1, DNAJC5B, CFAP70, NPY4R, TPGS1, H2BC26, FAM117B, DEPDC1B, CYP2D6, APOC1, CAPSL, PIERCE1, CORO2A, DLGAP5, KIFC2, UGT2B4, PLPPR1, CST2, TSPAN8, PRRT3, RPL39, CASKIN1, PRR16, C9orf43, RPS2, RPS17, RFX6, HSH2D, ST18, FGF13, H2BC12, MNX1, TSGA10, KISS1R, MZB1, ANXA10, ENOX1, IL4I1, NTM, PRR4, AMHR2, KNL1, DHCR24, SLC35F3, ISG15, NWD1, GRIN3A, AGAP4, RPS29, ALOX15, MST1, ASIC1, ENTR1, ARHGAP32, SKA3, ZYG11A, TMEM178A, MNMIP1, FBXL6, CAMSAP3, ATAD3B, DNAJC12, OAZ3, CDH15, C1orf116, NUDT8, PCSK1N, NUP210, ASPM, MYC, MIF, NOX4, CTNND2, MLPH, TP53I11, DCXR, LSMEM1, KIF11, NPW, RENBP, FAP, TOX3, ABCG1, SLC25A29, CRYBA2, EDRF1, MUC2, MICAL2, PPP3CA, LRATD2, NFKB2, APRT, CORO1B, UBE2C, GALR3, HELZ2, GPR152, ZAP70, CGREF1, CRYGS, TSPAN19, SLC6A17, ALG6, NCKAP5, NEK2, CETP, ATP8A2, SAPCD1, IL17RB, HSPD1, MEX3D, DOHH, MPC2, SPINK1, CDCA5, ZDHHC11, TBX10, PXDN, FAM227A, CHIT1, GARIN1B, MARCKSL1, PTPRR, PLPPR2, PRAC2, MAMDC4, PTPRN2, CLDN3, SRCIN1, ELOVL2, SLC26A1, C15orf61, EPCAM, BIRC7, RAB17, SSTR1, YJEFN3, KLK2, SACK1H, MYO19, MC1R, ZNF485, PHGR1, MAST2, LILRB3, TMEM161A, QRICH2, PHF21B, SOX12, HID1, CCNB1, RBBP8NL, XYLB, ITIH4, HDAC10, MYBL2, TMEM45B, MGAT5B, AADAT, PLEKHB1, DIAPH3, HSD3B7, ACCS, SNX22, DBNDD1, FOXJ1, SOX14, PARVB, BICDL1, SAPCD2, VGF, REXO2, PIGW, ABCC11, H2AX, NAAA, RAB3D, RNF157, CATSPER2, BBS4, PIK3AP1, ZNF814, ACRV1, ACAN, LOC391322, HJURP, LFNG, DNAH5, TMEM52, DIO1, PDE6G, FOXD3, CCDC85B, TAF1D, HOXC9, CLEC18A, OTX1, COL11A2, LTB, PYROXD2, CRISP3, NCALD, ARHGAP11A, TRMT1, EZH2, B4GALNT4, CPNE7, APBA2, HES4, PAQR4, LRGUK, GNG13, EN2, FOXB2, APOC2, HOXC5, PODXL2, CDKN2A, BEND4, EPOP, FKBP11, SMPD2, ENTPD6, H2BC13, FOXA1, TRAF4, SLC7A9, H2AJ, GPRC5D, C14orf39, ATF5, ESCO2, PRR19, GSDMB, HOXC6, SLC37A1, GUCA1B, MACROD1, ARHGEF38, P2RY11, H1-4, INSM1, MCRIP2, B3GAT3, ADAM2, CEACAM19, LRP3, EFNA2, GARIN5A, RUMY2, AMACR, MZT2A, ADCY10, ANKS3, TMEM190, NCAPH, E2F2, ELAVL2, ODC1, NEK5, GJB1, RAMP1, ZNF613, CCDC14, TOP6BL, SLCO1B3, RAB6D, MYBPC1, ADPRHL1, ATAT1, H2AC8, OVGP1, TXNRD2, MMP10, DNAH8, FOXD1, SPON2, CDK3, EGR4, SPC25, HOXB13, LRRC26, RGS17, CTLA4, GHRHR, EPHA8, POU5F1B, MFSD12, RSPH4A, KRT20, BOP1, CABP4, ABCA3, SMYD2, RDH12, REG4, KLHL35, HOXA9, PLA1A, DLX1, WFIKKN1, GALNTL6, RHCE, ESRP1, QTRT1, EFCAB12, SEZ6L2, VSTM2L, COL2A1, PLPP1, ZNF837, CFAP43, GALNT7, NR2F6, MATCAP1, WWC1, GUCY1A1, H2AC17, PTK6, RELL2, CMTM4, GRM4, SPMAP2, DHDH, CDK1, TOR2A, SYP, E2F5, HPN, GJB2, BPHL, C5orf63, DMBX1, RSPH1, RAC3, SH3RF1, HAO1, ZP3, ZNF233, FNDC8, NOXA1, PPP1R14B, ERBB3, SAMD13, HMGB3, SLC19A1, F5, CTAGE4, CCNG2, FABP5, STIL, PPM1H, ALB, C4A, OR13A1, GAD1, THPO, NDOR1, BCAT2, TARP, SPRN, NEIL1, NKX2-2, TRIM49D2, PHF12, HAGHL, ARHGDIG, FAAP100, DNAAF1, RSPH10B2, TMEFF2, MOGS, SLIT1, FOXN4, GNPNAT1, PLXNB3, PMEPA1, TBC1D3B, MCM10, BEND3, OR2B6, ENTPD5, GPC2, ANKZF1, RPL36, UBXN11, KRT18, TRPM4, FAM174B, CPB1, SLC25A15, ERCC6L, FAM53A, SAMD10, SERPINA11, CPNE4, RPS6KA4, XPO6, NMRAL1, MDH1B, KIFC1, MRPL23, NUDT9, TUBB2A, CDC25C, TRIB1, CRACR2B, TMEM268, DYNLT2, DDTL, SLC25A48, QTGAL, EGF, OTOA, SLC12A5, UGT1A3, RDM1, PDIA2, ARSH, COLEC12, BLM, PCDHB11, FAM47E, C9orf152, GSTZ1, LUZP2, GNL3, NKX6-1, PYCR3, MEX3A, ESPL1, PTRH2, DVL1, FAM111A, CHST8, BARX1, ZMYND19, PIGL, POLD2, HPX, CHRD, KCNJ11, UHRF1, HLA-DMB, CBX4, PRR15L, RHPN1, CCDC110, CELF5, BICD1, UQCC3, IL36RN, SLC10A4, PRR22, SHCBP1, TRIM36, HASPIN, BEAN1, RPS15, CAMK2N2, ATP8A1, SLC7A11, BHLHA15, CSKMT, MCCC2, ACTL10, COMTD1, FAM221A, HES6, PCDHB10, FBXO43, ANKRD9, UBE2T, VAV2, SPDEF, IAPP, RPL7A, HTRA4, GPRIN1, PBK, IRX2, KCNC2, AURKA, MIPEP, COMP, HLX, RAD54L, CBR3, CHMP4C, PRR7, TEKTIP1, VARS1, TTLL13, ADCY1, SLC9A5, MRPL41, CXCL10, SBK1, PAX1, MMP12, KRTAP13-2, FAM234B, GRPR, KCNAB3, PLEKHJ1, ONECUT2, KCNU1, RPL22L1, NNMT, ROPN1, SLC22A16, TBX15, SLC6A3, ANO7, TP53INP1, DNASE1L2, LHX2, KPNA2, QPCTL, TTK, TRPM8, RAD51, TMPRSS5, EEF2, WDR90, C19orf73, APOD, LILRB4, RPL37A, PAM16, H2AC18, EMB, STK32C, ABHD2, H4C5, APOE, MSH5, SLC38A11, ZNF775, PPAT, ZWINT, TRIM14, GPHRB, TTC36, CTHRC1, LRFN2, MB, NXPH1, RPL23, ADARB2, DNAH14, ZNHIT2, THBS2, CRLF1, ASNS, PACSIN1, TMEM145, SRMS, MZT2B, PCDHGB1, TELO2, NKAIN1, STEAP1B, RTN1, C1orf53, CHRNA5, B3GAT1, SHMT2, TUT7, CEMP1, APLN, C10orf95, MYO1G, ARHGAP8, CDK19, NECTIN2, PRAC1, RANGAP1, SEC14L5, CCDC138, SLC45A2, KIF2C, E2F1, GDPD1, FOXD4, CDC45, ADAM21, DLGAP2, HCN2, PPP1R35, MTHFD2L, ROPN1L, LSM7, PLEKHN1, BRICD5, NKX3-1, VAX2, ATOH7, ANKS6, CERS4, ZNF581, H4C2, ECEL1, RIMKLA, SLC44A5, UQCRHL, PSAT1, C2CD4C, CCDC40, YPEL1, TPX2, CDCA8, PTS, SLC25A10, NOL4, BPIFB2, CYSRT1, RIPPLY3, GATA4, MTUS2, H3C13, ANKRD66, ZIC2, DAZ1, CARD14, OXLD1, ZP1, EME1, RAP1GAP2, RUMY1, NME1-NME2, RGS10, ZNF692, ANKRD30A, COL28A1, PMM2, CFAP92, PRR5-ARHGAP8, OR52R1, CHST13, NKX2-1, PPP3R2, NLRP12, SLC51A, NHSL1, TRPV6, BAIAP3, GOLM1, GOLGA8B, MON1B, APC2, RTN4RL2, POLR2H, LBHD1, NICOL1, PLA2G2D, QSOX2, SULT4A1, ZNF579, GTSE1, CCDC183, LRRC31, PDE3B, SFXN2, C1QTNF9B, FBXO25, BRSK2, HABP2, FBXL8, BMP8A, TIMM13, ACACA, EXOSC5, LENG9, FOXD4L1, HYPK, TEDC2, MGAT4B, GABRG3, FZD8, TMEM130, HMMR, EFCAB10, TTLL12, GSDMA, SMIM45, STAP2, IFI27L1, SLC33A2, SLC27A2, CHRNA2, DISP3, DNLZ, CAMKV, PCDHA1, TMPRSS2, KIF12, ECT2, B3GALT6, HOXC13, IGFN1, CLSPN, GAL, ABHD11, RUSC1, KIF9, SLC10A5, KCNK12, GC, HSPE1, LRIG1, ARMC6, BANK1, POU4F1, CANT1, HEXD, SNRNP70, EEF1A2, COL9A2, DGKD, NOP16, GRK2, TBL1Y, PRDM12, GOLGA8A, PCBP3, FASN, AK5, CLEC18B, DOCK4, PNPLA7, CECR2, ICA1, PHLDB3, IQGAP3, SYCP2L, ITGAX, MAL2, ALX4, SMYD3, TRIM67, BCAM, IRF7, HOXC4, SLC36A1, SLC25A42, CXCL9, OLIG1, PTPRT, PLA2G2A, COXFA4L3, KIF20A, BIK, CCDC125, MS4A8, GMNC, SLC45A3, ISX, ZNF577, SLC26A6, TTLL6, DOT1L, FANCA, PDLIM5, CARMIL2, AOC2, RET, CBLC, RTKN2, OR2W3, CLCF1, CCL17, CAMKK2, PKN1, POLQ, EXOSC4, TNFRSF18, ZNF30, TEKT5, PLEKHH1, RRP12, SFTPA2, PAOX, FOXH1, CDC20, SLC25A2, AMH, FBXW9, IRX4, PYCR1, ZNF497, SPOCK1, INHBB, GGCT, SCAND1, PHAF1, CENPN, BGN, SPTBN2, TPO, ULBP1, ZFP69B, CENPF, PRSS8, DDT, PCDHA8, RAB3B, CCL22, AP1G2, CFAP44, GABRB3, STEAP4, EPS8L1, PIMREG, ZNF560, CDCA3, SLC12A2, THBS4, CYP2J2, KIF25, MKI67, PTP4A3, PCDHA5, RANBP17, NUSAP1, PUS1, PCDHGA5, FOLH1, STEAP2, MPST, SLCO5A1, EXD3, H3C14, MYRIP, CNTNAP2, REPIN1, MATK, GNB2, CRAT, RNF144A, SIM2, H2AC21, PGLS, C2, C20orf204, F12, DLL3, B3GNT4, CLDN8, SYCE2, CDC6, FANCD2, NPDC1, SMS, SLC25A27, LYPLA1, NDUFAF6, RRP1, TET3, SLC4A5, ADAT2, SLC16A8, OR4N4, MEF2B, TTR, ESRP2, PKP3, GLOD5, SCX, ACSM3, GJA3, LRTOMT, RPL36A, UNC5A, OR51S1, RPS19, NEIL3, SNRPF, ALDH3B2, H2BC5, SMCO3, CENPA, ATAD3A, ITGAD, MAP3K19, RSRP1, TUBB3, INO80B

Column: oncotarget-08-34534-s002.xlsx-THCA-Symbol
Caption: 18 cancer types each of which contains at least five normal samples (Table 1). **Supplementary Tables 1**
Genes (2032): ADGRE2, PTK6, NRCAM, S100A16, CDC6, TNFRSF10B, TRABD2A, DLC1, NDC80, BAIAP3, FRMD3, FAM43A, GSDMB, GUCY1B1, TMEM132A, PTGER1, ORAI2, GABBR2, ETNK2, PRR7, RASGEF1B, CITED1, NGEF, MYO1A, HLA-G, CLDN16, PELI1, GRIN1, SYNC, IL18, HCK, SPDEF, NOX1, IGF2R, B3GNT3, IGFBP6, TMEM74B, ADRA2C, MCAM, LCN2, GABRG3, ACBD7, APOC1, CPNE5, ADAMTS7, ABI3, IGFBP3, BMP1, CACNB1, CYP2J2, SLIT1, RHOU, ARHGEF15, NALF1, IL22RA2, CNGB1, DPYSL4, ELOVL4, TAFA5, GSTA1, NUDT11, IFIT3, ICAM5, PLK3, PBX3, NECTIN4, GPSM1, PHACTR3, NOL4L, ACTA2, H2AX, BRINP1, PSG4, FCER1G, GPR87, AHNAK2, CPT1C, DUSP5, TMPRSS11E, TRPC4, CSMD2, ETV4, INAVA, CA13, FAT2, XKR5, DMBT1, LBX2, APLP1, ETV5, NID1, FRMPD2, PRTN3, ODAD2, ZCCHC12, LEF1, MFGE8, SAC3D1, ST8SIA2, KIF14, SLC17A9, TMEM132E, ASPHD1, MATN3, PCDHA1, PTCHD4, EHD2, TCTN3, MFRP, EBI3, PLEKHS1, GAP43, EPOR, KREMEN2, ARHGAP18, GTSE1, IFNE, TNC, ITGA7, S100A4, KRT80, TLCD1, CTSA, SLC39A12, FUT7, UCN2, ESPL1, TH, CDA, ANKRD65, ROM1, PI4K2A, SMIM29, VCAN, GAL3ST4, CARD9, AHSG, MPV17, KLHL30, C1QA, INPP5D, SLFN13, RTBDN, PRICKLE1, ADAMTSL2, ECE1, ZNF579, NANOS3, LILRA2, CFTR, NEURL1, UGT3A2, ZNF560, NPTXR, PTPRF, KCNN2, GPR4, GAS2L2, MYBL2, PPP1R13L, PLA2G2E, EMP2, CLEC14A, PAM, CYP2W1, MFSD2B, AMY1A, CENPA, TNFSF15, STAP2, SLC25A48, CBX2, PSG6, SULT4A1, TNFRSF10C, CEMIP, HPN, SFXN3, NPTX2, PARP4, FOLH1, ERICH5, COL19A1, MMP12, EPYC, ELFN2, PLA2G12B, ARHGDIB, LILRB3, PAPSS1, COL6A5, PSG5, GRHL1, KRT17, UNC5B, C9orf50, UBTD1, MCM10, CEP170B, HRG, TMEM108, SUSD4, AJAP1, NEURL1B, RTN4R, KCNQ3, TMEM158, TFR2, XPR1, IER5, SLC1A4, SAMD14, CNFN, GABRD, SYTL2, DCBLD2, NCAPG, MUC1, RSPO1, APOA2, KCNK15, TAX1BP3, RAET1E, FANCA, STEAP4, CBX4, KIF4A, RNFT2, GNLY, RAB27A, CDH13, PCDHAC2, ELOVL6, PDZRN4, RAPGEF3, PRSS57, PTMS, NOVA2, ARSL, GGN, INSC, STMN2, TMEM121B, MAPK12, PDGFA, CDH15, STAC, QPCT, SV2A, LAMP3, SMIM1, TMSB10, COL21A1, AFF2, CCR1, TNFRSF8, PLXNC1, RHOC, FAS, PRSS22, CHRM3, ACOT7, SPATA9, NRROS, PLEKHH3, APOE, SAMD11, PNMT, MMP13, ITIH2, CSF1R, IL11, COL11A1, ACOT12, DDAH1, VWA5B2, BBC3, SLC27A6, SCN1B, C1QL1, THBS1, KLK7, ANXA1, MMP10, SLC9A5, SNX25, CMTM3, ARHGAP23, LRRC8E, GARIN5A, CACNA1C, IL3RA, KLK12, GABRA6, ADTRP, IRF5, ACSM1, CCR3, EFNB1, RRM2, MACC1, CFI, ZFP69B, COL4A1, RIMBP2, IGSF6, PIK3R6, INHBB, NRBP2, PCDHGC4, MSR1, C1QL2, GAPDH, FIBCD1, TMEM92, SPRR2D, APCDD1L, NOS2, KDELR3, SYNPO, GINS1, SLC17A5, SHROOM1, CAMK2N1, EDA2R, ERAP2, KLHL2, ABCA4, PIEZO2, LAT2, SPRR3, NHSL2, EFNB2, CENPU, KCTD14, PPEF1, PKN3, CCNB2, INSR, RASGRF1, NIBAN1, GPR84, KIF15, SHISA5, PASK, TAFA2, NT5C1A, DCHS2, CARNS1, MUC4, IL1RN, C12orf56, FAM20A, MND1, PDE1C, CHRNE, AMIGO2, ESPN, MAP3K6, FCGR1A, MET, RHOV, LAMP5, SLC30A3, E2F8, MTFR2, RFLNA, CHST6, KRT6B, STAC3, GUCY2D, C1QTNF6, GPX4, POC1A, RNF208, STYK1, ZNF367, ITGA6, CD44, F7, TPSB2, ARSJ, GPD1, ATP6V1B2, QRFPR, ZNF883, ETHE1, COX6B2, VASH1, GBP3, TDRD10, MMP16, GBX2, NRGN, RBFOX1, TCN1, EPHA4, ORAI3, MIIP, PLXND1, PCGF2, DISP3, TOMM34, EPHX4, TTBK1, S100A11, HS3ST6, PIWIL1, RHBDD2, RCOR2, AMOT, MYH10, ACTBL2, HAPLN1, DCSTAMP, DIRAS1, CDC42EP3, KNTC1, MSMB, TOP2A, PLCD3, CYP26A1, SLC66A1, ZNRF2, GPR55, MXRA8, KLK8, PPP1R35, F12, SPAG4, TNFRSF21, IGSF8, RNF183, CDK5RAP2, CYP1B1, REN, TM7SF3, SSX1, PGAP6, LYPD1, ADGRG1, CPT1B, SPC24, ELMO3, C2CD4C, KLK10, STX3, TNFSF18, ABCA12, CCM2, GPR162, SERGEF, EPHX3, MAG, HAPLN3, ADAMTS14, LRRK2, VSTM2L, PSORS1C2, SH3BGRL3, FLRT3, F2R, ITGB5, RNF175, SMARCD3, SSTR3, MPZL2, C3, IBSP, CHI3L1, NRP2, UCP2, ADAM12, MMP7, SLC6A14, SOX18, IGF2BP2, EHBP1L1, SEZ6L2, SHF, HMGA1, SEMA3E, CFB, TYMS, HYAL2, PRND, CARD11, CLDN10, TTC39A, CEACAM6, AWAT2, KRT27, IKZF2, NUSAP1, TGFB1, GRHL3, PSORS1C1, HOXD1, SLC52A3, MALL, CLDN2, HMOX1, FOXS1, SYCE1L, HK2, C10orf95, SPOCK3, SDK1, CCR8, PMAIP1, DOCK9, CDC42EP5, JAG2, LONRF2, PERP, DOK7, MTMR11, ACY1, CXCL14, MGAT3, IGSF1, EPOP, CLEC16A, CD109, NPC2, EPHA2, DENND6B, OIT3, EPS8, LIPH, PROS1, SYNDIG1L, CD1B, TOR4A, SPINK6, TNFAIP2, AUTS2, SIGLEC6, GSDMA, CCDC88C, RSPO4, RYR1, RFX8, BID, GREB1, RUNX1, ALDH3B2, NXN, MYRF, FNDC4, EGFL6, KCNN4, FYN, ADAMTS18, P4HA2, PHETA1, MAPKAPK3, SLC18A3, RINL, SIPA1, SLC28A3, JPH1, STAM, TBC1D3G, DBP, FLII, GALR2, AMTN, KCNMB1, ORC6, CD93, AREG, SH3TC2, DVL1, CDH2, PDLIM7, PILRA, GRB7, MKI67, SERPINB5, AMY2A, C20orf202, KCNK7, INSL3, GRAMD1A, PARP14, ALOX15B, PADI1, PLPP2, LGALS9, BGN, TNFRSF18, CENPM, ULBP1, CRACR2B, SRGAP2, PCDH17, AGTRAP, TRIM29, CPA3, SDC3, KCNK1, ANKRD30B, BBLN, KNOP1, FSTL3, DHRS9, FAM124B, GJA5, CLDN9, IQGAP3, TNIK, CAMK1, UBE2C, FCN3, PPP1R1B, SYT5, SLCO1C1, ZNF524, C8A, ANO7, B3GAT1, ST6GALNAC4, AGR2, INKA1, FLNA, TRIM54, BRINP2, PLEKHG2, MGAT4B, TNFRSF4, NFE2L3, PRSS1, NPAS1, MOCOS, DMD, ASCC3, INPP4A, PC, DHDH, HS6ST2, JPT1, NOXO1, MCM4, CCDC181, KLC3, DPYSL3, SLC30A2, MRGPRE, ABCG4, MIF4GD, ASF1B, KIAA0408, PDCL2, TMEM71, COL5A1, OAZ3, CHAF1B, PLPPR3, PTPRO, PCDHGC3, CTXN1, B4GALT5, TMCC3, CYP4B1, SH3GL1, SYCE3, NGFR, KRT19, PRELID3A, LAGE3, TNNT1, TET3, SCEL, SPATS2, MS4A15, ADORA2B, OPCML, SHROOM4, RAMP1, ATP11A, FOXA3, SVOPL, ABCB9, BHLHE40, DPY19L1, TMT1B, SLC35F3, MELTF, LURAP1L, LRRC4, C2CD4A, TCERG1L, NPC1, KCP, TGFA, MRPL14, PTPRU, OSCAR, TGFB2, MBOAT2, CDKN2A, HRH1, FOXA1, DMBX1, HTR1F, TM7SF2, TTC39B, EPHB3, BRIP1, OTOA, NTM, TUBA4A, SRRM3, S1PR5, TMEM184A, KLK6, ARHGAP19, SIRPB2, TMEM63B, ZMAT3, GALE, RASAL2, NPDC1, LY6G6C, FOXL1, PYDC1, RTL4, SLC18A2, PRPH, MDFI, MYL11, TBC1D2, PAQR6, ADGRF4, PSG8, STRIP2, CTSD, SNCG, CHST11, ICAM1, LKAAEAR1, ACP3, CCL18, DTX4, GALNT7, NOTCH4, SPINT1, HEY1, SLC34A2, GJC1, CST1, COL26A1, PDZK1IP1, BRSK1, CACNG4, PLA2G5, ARHGAP36, CAMK1G, NAPRT, CD70, RENBP, CDC42EP1, CAPN8, TGM1, CBLN4, MAST1, COL1A1, CCL26, MDK, CCL7, EZH2, MYO1E, IL4I1, RTN2, VASN, RCC1, ST8SIA4, SEMA3F, PLA2G10, ABCC6, CCNP, TRPM8, OR13A1, GOLT1A, SLC34A3, KIAA0319, CA11, RELT, VTCN1, AHR, PSD2, DEGS1, LST1, DPP10, GPR153, TMEM40, FTH1, CATSPER1, AURKB, CLRN3, DSC3, TRIM47, CBLN1, RAB38, RHOBTB3, CGB7, NTRK3, MTUS1, SPAAR, C1QB, DAB2IP, PCSK9, CXCL5, TMEM59L, MS4A7, TENM1, GLRB, IFFO2, KRT15, GLT1D1, CDKN2C, HLA-DOB, NOD1, SEC14L2, RGS11, RUNX2, TPSAB1, CMTM1, VAT1, PCDHGC5, DLX4, MTSS2, RGS5, SREBF1, B3GNT6, DLGAP4, MXRA5, NPW, CLIP2, PAPPA, C1orf226, LPCAT4, TIAM1, DOCK6, ADORA3, SLC26A8, FBLL1, CPNE2, LY6E, ITPKA, NOX5, SLC60A1, CCL20, DEPDC1B, IGFL1, SFTPA2, KLHDC8A, CIT, PUSL1, PRB3, SYNGR2, UPK2, LEMD1, SERINC2, CERS1, PPP4C, LRATD1, SAA2, MTCL3, PLXNB2, CCDC154, SPOCD1, MAP3K1, TREM2, CCNA1, FOXD2, RUBCN, DBNDD1, TREM1, MVP, UBE2QL1, SLC35F2, EMP3, SOX11, HMGA2, DGCR6, SNX22, KIF20A, OSBPL10, CENPF, PLP2, NCMAP, TSC22D1, BICDL2, SPP1, PCDH20, S100A5, CLPSL2, SLC7A4, SOX4, ITGA2, LAMB3, SPC25, ELFN1, ATIC, HOXA11, SIGLEC1, GLDN, ST14, CHST13, MTHFD1L, SLCO4C1, IGFL2, TMPRSS4, PTPRE, OR51E1, SCG5, WDHD1, KLHL17, STK32A, SLITRK4, GPR161, EN1, CCR10, SPACDR, S100A3, CCNI2, TCHH, NUDT17, NFATC4, ATP10A, CC2D2B, SLC39A10, GJB3, ADGRL4, MMP14, RASD1, HK3, FUT2, SOX8, ADCY8, CCNE2, KRT13, WNT3, TMEM51, P3H1, SYT1, LOXL2, SYT8, TROAP, DDIT4, IRX5, CELF4, TMEM130, HAVCR2, CDH3, TUBA1A, CDH4, TGFB1I1, REEP2, B3GNT8, SLC12A5, C1orf216, PCDH1, CLTA, ST6GALNAC5, OPN4, TTK, PHLDA2, PML, RIMBP3C, CTSC, CDC25C, IGSF21, MCEMP1, RAD23B, TMEM255B, RNASE11, DKK1, SFTPB, KCNV1, C1orf115, PTPRR, SCGB3A1, CYP26C1, TUBB3, LY6D, NECTIN1, TNFSF11, FSTL4, ICAM4, DLX5, TCIRG1, S100A2, FHL3, SMIM24, CDT1, NRARP, MICAL2, PCSK2, PKMYT1, SYN1, RARG, GOLGA7B, FCHO1, S100A6, KRT6C, LRRC25, PPP1R1C, VWA1, LYN, IL23A, SLC15A4, BLNK, JAK3, LRRC75A, MARCO, OCIAD2, MFAP2, HLA-DQB2, LSR, CRHR2, TINCR, DLL4, DIAPH3, CNIH3, KCTD13, PPP1R14B, ERCC6L, CYP2B6, PNP, CAMK2N2, ASPNAT, NETO1, TIMP1, RP1, BIRC5, MS4A14, SRC, MLXIPL, HDC, SEL1L3, MAP1S, FOSL1, ADORA1, CRACDL, CORO2A, GIPR, FAM89B, CD207, PLEKHG1, NELL2, CAPN11, BMAL2, CD177, SFN, CDR2L, ENG, LYST, PBK, NR2F6, ADRA1B, TGM3, TNNI1, TRHR, IL37, TRPV3, ZBTB8B, EIF4EBP1, CA12, S100B, CNTNAP1, RIN3, LINGO1, CD300LF, ACP5, TMC8, CFAP74, INF2, GRB10, HROB, NT5E, FUT6, GTF2IRD1, IGFBP2, PROC, KRT16, AGPAT2, GDF15, E2F7, C2CD4B, SMIM3, COL15A1, PAOX, TMEM150B, SMARCA4, RHBDL2, SAMD10, COL8A2, DAPK2, HCN2, BMERB1, PYCARD, MEAF6, SPATA18, HSD3B7, COL5A3, SNAP25, CCDC185, GPR137C, TRPM2, HCN4, MED13, DAGLA, HORMAD2, KIAA1549L, KCNK5, PCDHB2, GCHFR, SIGLEC8, RMI2, APLN, SHMT2, EFNB3, PDE6A, ADGRB3, ZNF469, ACTN1, PRMT8, FAM3D, TBXAS1, B4GALT6, HES2, RAB27B, SHISA6, CALB2, PLEKHG5, MTSS1, S100A9, TMEM79, HES5, MSN, PLPPR1, DOCK10, WNT5A, SSBP4, PALM, TMEM278, DNAJB5, WNT7A, TRIB2, ARHGAP27, ALK, RIPPLY1, IGSF9, DLGAP5, HCAR2, TNFRSF1B, PLEKHA4, PDLIM1, ATP6V1B1, H2AC25, PSMB8, LRRN1, DOK4, KRT79, NFAM1, OSM, SNAPC2, NMU, MELK, SIGLEC15, HEY2, DUSP4, SIGLEC7, CA2, CLIC1, CTHRC1, RPL28, DRICH1, EPPK1, PLXDC1, HPCAL4, UBE2E2, LPL, EEF1A2, TYROBP, NME8, ETV1, SLC25A37, KRT14, DBI, PDZD7, ALDH1A3, MYO3B, ACAN, GABRB2, PCDHA7, CA7, ADAMTS10, WTIP, TMEM41A, DACH2, DPP4, RIPPLY3, ANGPTL4, IL1RAP, SMIM10L2A, LPAR5, HIP1, PPL, FUT3, ASIC1, C5AR2, SPRY4, QSOX1, CXXC5, PIPOX, LY86, IFIT2, RAB3D, ZFR2, NAB2, FATE1, GJB4, CENPK, GPC2, GPR85, TIPARP, UNC5CL, AZU1, RGL3, NHLRC4, SPHK1, MSLN, TDO2, MICALL2, FOXM1, IL17RD, PLAUR, TMEM255A, DCLK3, MCTP2, TLCD3B, MEX3A, MMP3, ARHGEF2, TMEM52B, NUDT1, EREG, AGRN, ARSI, CHST7, SPRR1B, CXCL8, PLPPR2, SLC47A1, BCAS4, MUC21, CHPT1, SLC12A2, MAST2, DRAXIN, NCF2, CTRC, LMO3, RCN2, TBXA2R, ELF4, ACTN4, JCAD, ABCG1, FAM110A, CAPN3, PLAG1, PXDN, IGSF3, ZMYND15, MREG, G0S2, ERN2, TGM2, CD33, FAP, BPIFB1, PRDM1, CKLF, BRME1, EVPL, GDF3, ABR, SERPINH1, KLHDC7B, DDB2, FBN3, FBXO2, CNIH2, SERPINB2, PLXNA4, EME1, ENDOD1, CYSLTR2, SULT2B1, SLC7A2, DTL, PLCD1, TP53INP1, FMNL1, MTMR7, C2orf81, COL4A2, FAM20C, PPP1R3G, NRIP1, KCNK6, ZPLD1, TNFAIP6, LRRC52, PALM3, F2RL2, EVA1B, ZNHIT2, ANO6, PGPEP1, RDM1, PARP9, ESM1, ARMCX3, NAV2, SMAGP, DPEP1, SRCIN1, CDKN2B, CD276, COL10A1, CARD10, RTKN, SLC24A5, CABYR, ULBP2, MCUB, PPP1R3B, APOBEC2, MCF2L2, NUF2, SLC2A13, HRK, CCDC74A, S100A10, C1QTNF12, C2, FDXR, ITGAM, CPM, CSTPP1, MAP4K4, RHBDF1, CST2, GINS2, STAC2, ACER2, TSPAN10, PCDH12, ISG15, TMEM217, ALKAL2, PRKAR1B, TMC7, FAM24B, BAIAP2, RXRG, IQSEC3, ALDH3B1, SAPCD2, VSIG1, SIPA1L2, CTTN, PXYLP1, KL, ALOX5AP, SOWAHD, RIMBP3, DAW1, ANXA8L1, NYAP2, SPARC, HELLS, HTR1D, PSG3, CST6, IKBKE, SPI1, DBNDD2, LYPLA2, CDC42BPG, WNT10A, APOBEC3H, MPG, MAST3, GLS2, TIPE2, MACROD2, HPSE2, PPP1R14D, KRT6A, PIANP, GALNTL6, HDAC9, ERBB3, PDLIM4, ENTPD8, PPP1R9B, IRAK2, DSC2, SCD, MAMLD1, GJA3, AQP9, AOC1, CTSB, PIK3R2, SLC45A1, SPOCK2, RAP2A, BIRC7, PLXNA3, PLPP4, KIAA2013, HOXB6, TNFRSF10A, AQP8, SAMD4A, CACNB3, ADRB3, FCGR3A, RRAS, PNPLA5, LZTS1, IER5L, RNASE10, DCST2, EFHD2, SDC4, SEMA7A, S1PR2, MYO1G, ANKRD22, SYTL1, NCAPH, FJX1, CIART, SHC4, SERPINA1, OR4D6, ITGB6, ERP27, DHRS2, SLC6A1, SLC6A20, SSX5, RPS27L, PCDHA2, DNAJC5B, SDC1, ABCC11, RAB34, FAM111B, CLDN1, CRYBG2, PHLDB2, RCC2, APLP2, CLSPN, PPFIA4, MILR1, PTK2B, ARRDC2, ADAMTSL5, ETV7, CCND3, LIMK1, SLC67A1, PHYHIP, ITGB2, DAPL1, LLGL1, ACSL5, PRAF2, CCDC148, GNA15, SUSD1, DHRS3, PSD, NOS1AP, ENC1, H2BC26, TACSTD2, LCN6, CLEC5A, LAMC2, SEMA4C, SESN2, PERM1, PRR15, MANEAL, CPNE4, SPINK2, APOC2, PAQR4, MMP9, EDEM1, PKD1L1, CDC45, CX3CL1, GRM4, NOS3, CLCA2, FUT1, SH3BP1, MMP11, ZSCAN4, TAP1, RGS4, TBX2, BHLHE41, SHC3, GRIK3, C1QL4, AK1, PDE9A, LZTS2, OLAH, TLCD3A, NMB, UHRF1, RASD2, FN1, DNASE1L2, FHOD1, COL13A1, FOXQ1, RETN, CD58, C8B, ECM1, CPTP, WIF1, RTL5, CDH24, GPT, ITGB4, CEP55, CBR3, RAET1G, COL7A1, UBE2T, GGCT, CDH6, ZNF581, ANLN, LCMT1, FGF1, SPOCK1, GPR37, FXYD5, FAM171A2, DMP1, BCL2L1, CSPG5, FAXC, STMN1, UCN, CXCL17, TRIM22, PLD3, LDLR, DUSP23, CD320, GALNT13, ADGRE5, CHPF2, GGT6, CLDN7, TYRO3, TRIM36, CRABP2, GIPC3, TOP6BL, PACSIN1, TMPRSS6, FBXO41, CLIP4, GRM5, CST5, DYSF, SNX24, HJURP, RUNDC3A, TNNI3, TMEM132D, SPATS2L, SPTBN2, MST1R, MUC20, KCNS3, COXFA4L2, TLR2, TMEM98, ITGA3, SFTPA1, ENTPD1, OXTR, ACVR1, FXYD3, SHCBP1, CORO1C, C1QC, ABTB2, LPAR6, TCIM, RNF24, MAP7D2, S100A13, CSPG4, ADK, IVL, CD55, SELPLG, TP63, LCN12, CCL17, GPRC5B, SH2D4A, RAB15, MAP2, KIF23, TPX2, CYP2S1, PIMREG, CHIT1, HNF1B, ENTPD2, TNFSF12-TNFSF13, GBP2, CLIP3, LAD1, SMPDL3B, EMILIN3, PLEKHN1, ARMCX6, MEGF9, ALOX12B, AQP1, HPGDS, CDH22, COX4I2, SLCO4A1, LTBP1, COL8A1, MS4A2, TMEM100, SCRIB, NRN1L, SLC5A2, ZNF860, PLK2, COXFA4L3, ISYNA1, FOXI2, NICOL1, MTFP1, TNFSF9, RAP1GAP2, PCDHA5, ADAMTS9, VGLL1, CTSH, PTK7, MAB21L4, ATP10B, TANC2, BUB1B, TEDC2, LRG1, FAM178B, TMEM236, GIPC1, PRR32, SRPX2, PDGFB, RGS3, SDR16C5, STEAP3, MNDA, VAX2, PSG1, EVA1A, PPM1N, EGFL7, CSF2, BUB1, AP1S1, PLEC, MISP, HPSE, FANCI, NOTCH3, DIRAS3, TNFRSF1A, CD1A, SYTL5, CHD5, HIGD1B, RASA1, NEK2, COL5A2, KLF16, OLR1, DLG4, CHST2, LASP1, SH2D3A, FGFR3, AQP6, SLC52A1, BNIPL, MS4A12, BAX, SLC22A4, CDKN1A, CDCA7, PGM2L1, RAPGEF5, ABHD17C, CRLF1, STAB1, PRSS3, PRSS23, HACD1, COMP, THRSP, HLA-DQB1, SLC38A11, CD68, MAGEC3, MYEF2, IL27RA, LILRA6, KIF18B, S100A1, SYNGR3, TMEM117, MECOM, HAGHL, ANXA8, ZNF217, KLK11, ANKRD13D, PLAU, PCLAF, HP, FCGR2A, RNASE2, GPRIN1, C15orf62, ABCC3, CRLF2, RIMS2, SRL, PHLDA3, GCKR, NOX4, RHBDL1, CCDC78, CYSRT1, MBOAT7, KISS1, PON2, TMEM163, DRAM1, APOL1, POSTN, PLSCR3, MYO6, CHRDL2, SPATA12, CNGA3, TPD52L1, TM4SF4, PAQR7, CTSG, PCDHAC1, CLEC7A, PLEKHG4, CREB5, C6orf15, B4GALNT3, FGF20, C17orf107, MROH6, TRIM46, PAPLN, PITX3, SEMA6B, RABGGTA, RAD51, CD164L2, PAFAH1B3, CLDN6, ME3, CD151, SIGLEC9, C10orf67, C11orf86, HLX, POLE2, CLU, VDR, HCFC1R1, STING1, CMTM8, SAMD1, YPEL4, CCL22, INA, RAPGEFL1, JPH3, SOWAHB, CDSN, CCND1, HES6, LDLRAD3, MYBPHL, FIGNL2, B3GNT7, ITGAX, POU2F3, CSMD1, TM4SF1, SGK2, SPRY1, KISS1R, PKP2, LYPD5, EMILIN2, EFNA3, OR4D10, CD74, CH25H, IL36RN, EDIL3, STBD1, APLNR, P3H3, SMIM43, RIN1, ATAD2, CALML3, PMEPA1, RDH5, RPH3A, WNT7B, TFAP2E, TNFRSF12A, ASIP, AGT, ELF3, CTSS, MYOM3, NKAIN4, ACR, GRIN3B, SKA3, CBARP, E2F1, SLPI, ADAMTS4, ZFYVE19, FFAR4, B3GNT4, GPX1, STRADB, CCND2, ZFP36L1, PCNX2, THOC5, HLA-B, RNF144A, SCHIP1, SAPCD1, SLC1A5, PAX9, GAS6, UPP1, GABRA1, TRIM14, KCNJ2, AVEN, TESC, PDGFC, PTP4A3, GFUS, TGFBI, IL13RA1, SYT12, PSD3, XKRX, SLC7A5, SLC45A2, FUT9, LGALS3, PLD4, SFTA2, TNNT2, NACC1, RHPN1, FRMD5, CXCL16, TRPC5, SAA1, MMP1, IMPDH1, BATF3, POLQ, GJA4, GDF1, RARA, TMEM154, SIGLEC12, LRP4, WARS1, INSYN2A, NHSL1, KIFC2, PDE5A, LIMS3, NR1D1, ADGRE1, EPHA10, PCDHA6, DUSP6, GPR19, CAPN12, MAD2L2, GAB2, NAPSA, CD63, CELF5, MAPK13, AQP5, NXNL2, CCL13, NKD2, ORC1, VGF, LENG9, PIP5KL1, RUNDC3B, MRC2, TRIM63, C1orf116, KLK13, NXPH4, BASP1, TMEM44, ADAM15, ALPL, GALNT5, COL3A1, FAM167B, ZNF710, KLK5, ADM, BNC1, SPECC1, ARAP3, STX1B, ASPM, PDE4C, MYBPH, TRIL, CDH8, NINJ1, MKX, ZNF319, PCED1B, TK1, TMEM215, BMAL1, P2RY6, ZNF233, KIAA1549, A1BG, TGFBR1, CASTOR2, BCL3, COL2A1, SERPINE1, VASP, C1orf54, MLLT11, ADAP2, H2AC18, ALOX5, TUSC3, HES4, TNFRSF25, BEAN1, FLVCR2, LRATD2, N4BP3, TMC6, NRTN, BCAT1, ST3GAL5, SLC27A2, C19orf33, RNF39, WASF1, CRHR1, PLAAT3, STRA6, OBP2B, CKS2, MEX3D, PCSK1N, LGALS1, SHE, TPRG1, CLEC4A, FGF2
